Paper: PMC7785639
Gene lists read by software from the paper's tables and supplementary files (Rummagene). Names were converted to human gene symbols, whatever the organism studied; row order is not kept.

Column: v1.xml-Table_2-Unnamed_0
Genes (8): APOA1, APOB, APOE, FILIP1, PDE4D, SIRT2, ZHX2, ZNF283
